Paper: PMC8781787
Gene lists read by software from the paper's tables and supplementary files (Rummagene). Names were converted to human gene symbols, whatever the organism studied; row order is not kept.

Column: polymers-14-00301.nxml--Sample_Label
Caption: were all pressed 13 times, while S1 was pressed only once. As shown in **Table 1**  Labels and thickness of the CCF/PPS composite laminates with corresponding layer-up methods and frequency of pressingC13S13S1C5S5S1L5 a
Genes (5): C5 PSMD1 RPS13 RPS5 SUPT20H
